Paper: PMC9483895 (part 1 of 8)
Source: Rummagene, which extracts columns of genes from supplementary tables. Genes are given as human symbols even where the study used another organism, and not in the table's order.

Column: 438_2022_1954_MOESM7_ESM.xlsx-87genes_LTR7map-87_genes; 438_2022_1954_MOESM8_ESM.xlsx-Synapses1-Transmission_across_synapses_protein-protein_interactions_at_synapses_87_genes; 438_2022_1954_MOESM6_ESM.xlsx-Tables_GES-Transmission_across_synapses_protein-protein_interactions_at_synapses_87_genes
Caption: Supplementary Table S3 (XLSX 577 KB)
Genes (87): ACHE ADCY1 ADCY2 ADCY8 APBA1 ARHGEF7 BCHE CACNA1B CACNA2D3 CACNB2 CACNG3 CAMK2D CASK DLG2 DLGAP2 ERBB4 GABBR2 GABRB2 GABRB3 GABRG2 GABRG3 GAD2 GNB4 GRIA1 GRIA2 GRIA3 GRIK1 GRIK2 GRIK3 GRIN2A GRIN2B GRIN3A GRIP1 GRM1 HPF1 IL1RAPL1 KCNJ2 KCNJ3 KCNJ4 KCNJ6 KPNA2 LIN7A LIN7C LRFN2 LRRTM1 LRRTM2 LRRTM3 LRRTM4 MAOA NAAA NAT2 NBEA NLGN1 NLGN4X NLGN4Y NRXN1 NTRK3 PDK1 PDLIM5 PODN PPFIA1 PPFIA2 PRKAR2A PRKCB PRKX PTPRD RIMS1 SIPA1L1 SLC22A1 SLC22A2 SLC38A1 SLC38A2 SLC6A11 SLITRK1 SLITRK2 SLITRK4 SLITRK5 SLITRK6 SYN3 SYT1 SYT10 TSPAN7 TUBA3C TUBB2A TUBB2B TUBB4A UNC13B

Column: 438_2022_1954_MOESM7_ESM.xlsx-170-GREAT_version_4_0_4; 438_2022_1954_MOESM8_ESM.xlsx-Synapses3-GREAT_version_4_0_4_1
Caption: Supplementary Table S3 (XLSX 577 KB)
Genes (169): ACHE ACTL6A ADCY1 ADCY2 ADCY8 AGBL1 AMZ2 ANK2 ANKRD10 APBA1 APBB1IP ARHGEF7 ATF7IP ATF7IP2 ATOSB ATP10A ATP10B ATP2B2 BACH1 BCHE BDNF CACNA1B CACNA2D3 CACNB2 CACNG3 CAMK2D CASK CCDC90B CCNG1 CDY2B CHAC2 CLDN17 CPS1 CSNK1E CTNNA1 CYLC2 DLGAP2 DYRK1A EFR3A EHMT1 EMP1 ENTREP1 ERBB4 FADD FSHR GABBR2 GABRB2 GABRB3 GABRG2 GABRG3 GAD2 GALNT13 GASK1B GCFC2 GLUD2 GNB4 GPC5 GRIA1 GRIA2 GRIA3 GRIK1 GRIK2 GRIK3 GRIN2A GRIN2B GRIN3A GRIP1 GRM1 HAPSTR1 HELB HPF1 HPGDS IGFBP1 IL1RAPL1 IP6K2 ITGA6 KCNJ2 KCNJ3 KCNJ4 KCNJ6 KPNA2 LARGE1 LIN7A LIN7C LRFN2 LRRTM1 LRRTM2 LRRTM3 LRRTM4 LRTM1 MAGEB2 MAGEB5 MAGEC2 MAOA METTL25 MFAP3L MUC3A MXRA5 MYF5 NAAA NAALADL2 NAT1 NAT2 NAV3 NBEA NLGN1 NLGN4X NLGN4Y NMUR2 NR4A2 NRXN1 NSUN6 NTRK3 OCA2 OGFRL1 OTC PAWR PCNX1 PDK1 PDLIM5 PKP2 PODN PPEF2 PPFIA1 PPFIA2 PPP1R2C PRKAR2A PRKCB PRKX PSD3 PTPRD RAB32 REG3G RFC3 RIMS1 SCAF11 SCP2 SIPA1L1 SLC22A1 SLC22A2 SLC22A3 SLC38A1 SLC38A2 SLC6A11 SLITRK1 SLITRK2 SLITRK4 SLITRK5 SLITRK6 SOX9 SPATA16 SYN3 SYT1 SYT10 TBC1D2 TDRP TENT4A TSPAN7 TUBA3C TUBB2A TUBB2B TUBB4A TYRP1 UNC13B UNC5CL VCX3A VCY1B ZBBX ZC3H12A

Column: 438_2022_1954_MOESM7_ESM.xlsx-75genes-38_of_87_genes; 438_2022_1954_MOESM7_ESM.xlsx-75genes-38_of_87_genes_1
Caption: Supplementary Table S3 (XLSX 577 KB)
Genes (38): ADCY2 CACNA2D3 CASK DLG2 GABRB3 GRIA1 GRIA3 GRIK2 GRIK3 GRIN2A GRIN2B GRIP1 GRM1 HPF1 IL1RAPL1 KCNJ3 KCNJ4 LIN7C LRRTM1 LRRTM2 LRRTM4 MAOA NAT2 NBEA NLGN4X NLGN4Y NTRK3 PODN PRKX PTPRD RIMS1 SIPA1L1 SLC38A1 SLITRK1 SLITRK4 SLITRK5 SLITRK6 SYT1

Column: 438_2022_1954_MOESM7_ESM.xlsx-75genes-GREAT_version_4_0_4_1; 438_2022_1954_MOESM8_ESM.xlsx-Synapses3-GREAT_version_4_0_4_2
Caption: Supplementary Table S3 (XLSX 577 KB)
Genes (75): ADCY2 AGBL1 ATF7IP ATP10A BDNF CACNA2D3 CASK CCDC90B CDY2B CSNK1E CTNNA1 DLG2 DMAC1 GABRB3 GCFC2 GLUD2 GPC5 GRIA1 GRIA3 GRIK2 GRIK3 GRIN2A GRIN2B GRIP1 GRM1 HACE1 HAPSTR1 HELB HPF1 IL1RAPL1 KCNJ3 KCNJ4 LIN7C LRRTM1 LRRTM2 LRRTM4 LRTM1 MAGEB2 MAGEB5 MAGEC2 MAOA MFAP3L MXRA5 NAT1 NAT2 NAV3 NBEA NLGN4X NLGN4Y NMUR2 NR4A2 NTRK3 OGFRL1 PAWR PCNX1 PODN PPP1R2C PRKX PTPRD RAB32 RFC3 RIMS1 SCAF11 SCP2 SIPA1L1 SLC38A1 SLITRK1 SLITRK4 SLITRK5 SLITRK6 SUCLG1 SYT1 TENT4A TYRP1 ZC3H12A

Column: 438_2022_1954_MOESM5_ESM.xlsx-Sheet1-Unnamed_0
Caption: Supplementary Table S1 (XLSX 9 KB)
Genes (7): BPY2 CDY1 DAZ2 HSFY1 LMNB1 RPS4Y2 SRY

Column: 438_2022_1954_MOESM9_ESM.xlsx-GeneSets-Genes_affected_by_SARS-CoV-2_infection; 438_2022_1954_MOESM9_ESM.xlsx-GSEA-Genes_affected_by_SARS-CoV-2_infection
Caption: Supplementary Table S5 (XLSX 6805 KB)
Genes (1696): A2ML1 A4GALT AADAT AAK1 AARS2 ABCA1 ABCB8 ABHD4 ABI1 ACAA1 ACAD9 ACHE ACO1 ACP6 ACSL4 ACSL5 ACTA1 ACTL6A ACTR3 ACYP2 ADA ADAM10 ADAM17 ADAMTS14 ADAMTS15 ADAMTS17 ADAMTS2 ADAMTS3 ADAT2 ADD2 ADGRA3 ADGRG7 ADGRL2 ADM ADRA2B ADRA2C AEN AFF2 AFF3 AFG2A AGA AGFG1 AGL AGPAT4 AGTPBP1 AGTR1 AHCTF1 AHI1 AICDA AIG1 AIRE AK2 AK4 AKAP1 AKAP10 AKAP12 AKAP7 AKIRIN2 AKR1A1 AKR1D1 ALCAM ALDH1L1 ALDH3B2 ALG13 ALPK2 ALPL AMIGO2 AMOT AMPD3 AMZ2 ANG ANK2 ANKRD10 ANKRD13A ANKRD28 ANKRD36C ANKRD46 ANKRD9 ANKS1B ANLN ANO1 ANO4 ANP32E ANPEP ANTXR2 ANXA1 ANXA3 AP1S1 AP1S2 APBB1IP APC API5 APOB APOBEC3F APOBEC3G APOBEC3H APOOL APP AQP4 AQP7 ARB2A ARFGAP3 ARFGEF1 ARHGEF37 ARHGEF5 ARID1B ARL4A ARL4C ARL8B ARPC2 ARPC3 ARPC5 ARRB1 ARRDC3 ARRDC4 ARSD ARV1 ARX ASAH2 ASB8 ASH1L ASRGL1 ATF7IP ATG10 ATG3 ATG9B ATL2 ATOSA ATP10A ATP10B ATP11B ATP11C ATP12A ATP1B1 ATP2C2 ATP8B1 ATXN1 ATXN3 AUTS2 AVL9 AXIN2 AZIN1 BACE2 BACH1 BARD1 BASP1 BAX BBX BCAR3 BCAT1 BCHE BCKDHB BCL11A BCL11B BCL7C BDNF BHLHE22 BHLHE40 BICD1 BMP2K BMP5 BMPER BMPR1A BNC1 BNC2 BOC BRCA1 BRD3 BRWD3 BTBD3 BTG3 BTLA BTN2A1 BUB1 BUD13 BZW1 C1GALT1 C2CD4B C2CD4C C5AR1 CA2 CA4 CA8 CAAP1 CAB39 CABLES1 CACHD1 CACNA2D2 CACNA2D3 CAD CADM1 CADPS2 CALN1 CAMK1G CAMK2D CANT1 CAPG CAPN12 CAPN13 CARD14 CARHSP1 CASK CASP10 CASP6 CASP8 CBLB CBR4 CBX3 CBX7 CCDC71L CCDC86 CCDC90B CCDC91 CCND2 CCNG1 CCNY CCPG1 CCS CCSAP CCZ1B CD1D CD200 CD320 CD47 CD48 CD70 CD72 CD81 CD83 CDA CDAN1 CDC42SE2 CDC50B CDCA7 CDH10 CDH11 CDH16 CDH18 CDH2 CDH26 CDH4 CDH6 CDH7 CDK20 CDK5R1 CDK8 CDKAL1 CDO1 CDR2 CDS1 CDV3 CELF4 CENPC CENPE CENPO CENPW CEP152 CEP63 CEP78 CEP97 CERS4 CFL2 CFLAR CGNL1 CHAC2 CHD1 CHFR CHMP3 CHODL CHP1 CHRNA10 CHST12 CHST2 CHST9 CHSY1 CHSY3 CIDEC CILP CIMAP3 CITED2 CITED4 CKS1B CLDN10 CLEC4D CLEC6A CLINT1 CLIP1 CLK1 CLXN CMKLR1 CMTM6 CMTM7 CNBP CNGA3 CNIH4 CNNM1 CNOT10 CNOT6 CNOT6L CNP CNR1 CNST CNTN4 CNTNAP3 CNTNAP3B COBL COL12A1 COL14A1 COL22A1 COL28A1 COL4A2 COL4A6 COL5A2 COLGALT1 COPG1 COQ2 COX10 COX6C COX7C COXFA4 CPEB1 CPEB2 CPED1 CPM CPNE4 CPNE8 CPS1 CPSF6 CR1 CR1L CRIM1 CRIPTO CRISPLD1 CSF2RA CSF3R CSMD3 CSNK1E CST1 CST2 CSTF2T CTAGE6 CTDSP2 CTH CTNNA1 CTNNB1 CTNND2 CTSF CTSO CTSV CUL1 CXADR CXCL14 CXXC4 CYB5A CYB5R1 CYBRD1 CYP11A1 CYP1B1 CYP2E1 CYP2F1 CYP2S1 CYYR1 DAAM1 DAB2 DAB2IP DAD1 DAGLA DAP DAPK1 DAXX DCK DCPH1 DCTD DDX18 DDX6 DEK DENND1B DENND2A DENND4A DENR DEPTOR DGCR2 DGCR6 DHCR24 DHCR7 DHRS2 DHRS4 DHX15 DHX34 DIAPH2 DISP1 DKK1 DKK2 DLGAP1 DLL3 DLX2 DMAP1 DMD DMRTA1 DNAH14 DNAJB5 DNAJC1 DNAJC11 DNAJC15 DNAJC19 DNAJC3 DNAL1 DNASE2 DNMT3B DNTT DOCK2 DOK5 DOK6 DPH6 DPP10 DPYSL3 DSC1 DSCAM DSEL DUSP10 DUSP19 DUSP23 DUSP4 DUSP5 DYNC2H1 EDEM1 EDIL3 EDN1 EDNRB EEA1 EEF2KMT EFCAB14 EFCAB7 EFEMP1 EFHD2 EFNA5 EFR3A EID3 EIF3E EIF3H EIF3K EIF4A3 EIF4EBP1 ELF2 ELL2 ELMO1 ELMOD3 EMC2 EML6 EMP1 ENDOV ENOPH1 ENPEP ENPP1 ENSA ENTPD6 ENTREP1 ENTREP2 EOMES EPHA4 EPHA5 EPHA7 EPPK1 ERBB4 ERGIC1 ERV3-1 ERVMER34-1 ESD ETS1 ETV5 ETV6 EXOSC6 EZR F11R F13A1 F2RL1 F3 FA2H FAAH2 FAM107A FAM110A FAM124A FAM151A FAM169A FAM174A FAM174B FAM20A FAM3B FAM3C FAM76B FANCL FAR1 FAR2 FARP1 FBL FBN2 FBN3 FBXL7 FBXO15 FBXO28 FBXO31 FBXO33 FBXO7 FCAR FERMT2 FEZ2 FGF10 FGF12 FGF13 FH FHIT FIG4 FLRT2 FLVCR1 FLVCR2 FN1 FN3K FNBP1L FNDC3A FOLR1 FOSL2 FOXA1 FOXD1 FOXK1 FOXP1 FRAT2 FREM1 FSIP2 FSTL5 FTH1 GABBR2 GABRB3 GABRE GADD45G GAL GALC GALK1 GALNT14 GALNT2 GALNT3 GALNT7 GAPVD1 GAS1 GBE1 GBP1 GBP7 GCNT2 GDPD1 GFPT2 GGT1 GGT5 GHITM GHR GIMAP8 GJA1 GJA10 GJA5 GLI3 GLIS3 GNB4 GNPDA2 GOLGA4 GOLGA5 GOLM1 GOLPH3L GOSR1 GOT2 GP6 GPBP1 GPD1L GPD2 GPM6B GPR135 GPR160 GPR68 GPR83 GPRASP2 GPRASP3 GPRC5B GRB10 GRB14 GREM2 GRIA3 GRIK1 GRIP1 GRM2 GRPR GSDMB GSTA2 GSTA3 GSTM3 GTPBP8 GULP1 GYPC GZMA HAS2 HCN1 HDAC2 HECTD1 HECTD2 HELB HELZ HEMK2 HENMT1 HERC6 HEY2 HGSNAT HHIPL2 HHLA2 HIF3A HINT1 HIP1 HIVEP2 HK2 HLA-DQA1 HMGB1 HMGCS1 HMGN5 HMGXB4 HNF4G HNMT HPCAL1 HPDL HPGD HPS3 HS3ST1 HS3ST3A1 HS6ST1 HSBP1L1 HSD17B6 HSF2 HTR7 HUS1 HYAL4 HYCC1 HYOU1 IAH1 ID2 ID4 IDH1 IDH2 IDS IFIT2 IFITM3 IFT172 IFT70A IFT81 IGF2BP2 IGFBP3 IGFBP7 IGFL2 IGSF11 IL15 IL1RAPL1 IL33 IL34 IL36G IL6 IL6ST IMMP2L INCENP ING3 INO80 INO80D INPP4B INPP5B INPP5D INSIG2 INVS IP6K2 IPO5 IPO8 IQGAP2 IRAK1BP1 IRAK3 IRF2BP2 IRF8 IRX1 ISM1 ITFG1 ITGA6 ITGAV ITGB5 ITLN1 ITLN2 ITM2C ITPKB JADE1 JAK1 JARID2 JAZF1 KANSL1 KAZN KBTBD2 KBTBD6 KBTBD7 KCNAB1 KCNH2 KCNIP4 KCNJ2 KCNK1 KCNK12 KCNK3 KCNK5 KCNMA1 KCNT2 KCTD3 KCTD6 KCTD7 KDM1B KDM3A KDM4E KDR KHDRBS3 KIF16B KIF20B KIF21A KIF26B KIF5B KIF9 KIFC1 KIRREL3 KITLG KLF13 KLF15 KLF4 KLF7 KLF8 KLHDC4 KLHL14 KLHL4 KLKB1 KLRB1 KPNA2 KRTCAP3 KY KYNU LAIR1 LAPTM4A LAPTM4B LARP7 LARS2 LBX1 LCLAT1 LCOR LCORL LEPROTL1 LGALS12 LGALS9B LGALSL LGMN LILRA5 LIN54 LIN7C LINGO2 LIPH LIX1L LMCD1 LMNB1 LNX1 LONRF1 LPAR1 LPCAT3 LPCAT4 LPIN1 LPIN2 LRCH1 LRIG3 LRP8 LRPPRC LRRC23 LRRC37A3 LRRCC1 LRRFIP2 LRRK1 LRRN1 LRRN3 LRRTM4 LSAMP LSMEM1 LTBP4 LUZP2 LY6D LYPLA1 LYZ MACC1 MAD2L1 MAF MAFB MAGI2 MALT1 MAMDC2 MAML2 MAML3 MAN1A1 MAN1C1 MAN2A1 MAN2B2 MANEA MAOA MAP2 MAP3K4 MAP3K7 MAP4K3 MAP7 MAPK10 MAPK6 MAPKAP1 MAPRE1 MAPRE2 MARS2 MATN1 MATN2 MB21D2 MBD2 MBNL1 MCEE MCL1 MED10 MEIS1 MEIS2 MERTK METTL8 METTL9 MEX3C MFAP3L MFAP5 MFSD1 MGAT1 MGAT4C MKRN1 MLLT10 MLN MMACHC MMADHC MMD MME MMP2 MMP24 MN1 MOK MON2 MPHOSPH10 MPHOSPH8 MPV17L MREG MRPL18 MRPL20 MRPS11 MRPS30 MRPS7 MRS2 MSH5 MSH6 MSL2 MSRA MSTO1 MT1H MTF1 MTHFD1L MTMR2 MTMR3 MTR MTRR MTSS1 MUC3A MX1 MXRA5 MYADM MYC MYCT1 MYH15 MYO10 MYO1B MYO1D MYO1E MYO3B MYOM1 MYRIP MYSM1 NAA16 NAAA NAGK NAMPT NANOS1 NAP1L1 NAP1L3 NAT1 NAT2 NAV3 NBAS NBEA NBPF11 NBPF12 NBPF20 NBPF9 NBR1 NCBP2 NCKAP1 NCOA1 NCOA3 NCOA7 NCOR2 NDUFA7 NDUFAB1 NDUFV1 NDUFV2 NEBL NECAB1 NEDD4L NEK6 NENF NET1 NETO2 NFE2L3 NFKB2 NFKBIA NFU1 NHS NIN NIT2 NKAP NKX6-1 NLRP2 NMUR1 NNT NOCT NOL11 NOL6 NONO NOVA1 NOX4 NPAS2 NPFFR2 NPIPB3 NPY NR2F2 NR4A2 NRBP2 NRP1 NSMAF NSUN4 NT5C2 NT5C3A NT5E NTF3 NTM NTN4 NTRK2 NUAK1 NUCLEOLIN NUDT12 NUDT15 NUDT4 NUF2 NUMBL NUP155 NUP35 NUP50 NUP85 NUS1 NXPH2 NXT2 OFD1 OGDHL OGFRL1 OIP5 OLFML3 OMA1 OPCML OSBPL5 OSTC OSTF1 OTUD1 OXR1 P2RY1 PABPC5 PADI2 PAIP1 PAIP2B PAK1 PAK1IP1 PALLD PALMD PAPPA PAPSS1 PARD3 PARP11 PARP16 PARP4 PARVG PAWR PBK PBX1 PBX3 PBX4 PCCB PCDH11Y PCDH15 PCDH17 PCDH19 PCDH20 PCDH7 PCDH9 PCGF5 PCP4 PCSK5 PCSK9 PDCD6IP PDE10A PDE4B PDE4D PDE5A PDE9A PDGFC PDHB PDK1 PDLIM1 PDLIM5 PDP1 PDP2 PDPN PELI1 PEMT PENK PEX1 PFKFB3 PFKM PFKP PGD PGM1 PGRMC1 PGRMC2 PHACTR1 PHAX PHF3 PHKA1 PHKA2 PHKB PHLPP2 PIK3AP1 PIK3R1 PINK1 PITPNC1 PKD2 PKDCC PKHD1 PKIA PKP2 PLA2G12A PLA2G4A PLAC8 PLCL1 PLCL2 PLCXD1 PLD1 PLEKHA7 PLOD2 PLPP1 PLS3 PLSCR1 PLSCR4 PLXDC2 PLXNA1 PLXNA2 PLXND1 PMM2 PNCK PNISR PNLDC1 PNMA1 PNP PODXL POLD3 POLDIP3 PON1 POU3F1 PPARGC1A PPARGC1B PPFIA1 PPM1B PPM1K PPP1R12C PPP1R15A PPP1R3B PPP1R9A PPP2R1A PPP2R2C PPP2R2D PPP2R3B PPP3CA PPP6R3 PPTC7 PRCP PRDX1 PRDX4 PRDX6 PRG4 PRIMA1 PRKAB2 PRKAR2A PRKCB PRKCQ PRKX PRLR PRMT3 PRNP PRODH PROK2 PROM1 PROS1 PRPS2 PRR16 PRRC2B PRRG1 PRTG PRUNE2 PSD3 PSEN1 PSEN2 PSG9 PSIP1 PSMA1 PSMA6 PSMC4 PSMD12 PSME4 PTAR1 PTBP2 PTCHD1 PTGER4 PTGFRN PTPN13 PTPRD PTPRG PTPRT PTPRU PYGB PYGL QDPR RAB11FIP4 RAB15 RAB17 RAB18 RAB20 RAB2A RAB32 RAB38 RAB3B RAB42 RABEP1 RAF1 RAI1 RAI14 RALBP1 RALYL RANBP6 RAP1GAP RAP1GDS1 RAP2A RAPGEF1 RAPGEF2 RAPGEF6 RARRES2 RASL11B RASSF9 RBFOX1 RBL1 RBM25 RBM8A RCBTB1 RCBTB2 REEP1 REEP3 REPS2 REV1 RFTN2 RGMB RGS17 RGS2 RGS5 RHBDF1 RHOBTB2 RHOU RIMKLB RIMS2 RIN2 RIOK2 RIPK2 RMDN2 RNASE1 RNASEH2B RND3 RNF125 RNF144A RNF144B RNF187 RNF19A RNF213 RNF217 RNF24 RNGTT ROR2 RORB RPAP3 RPIA RPL22L1 RPL24 RPL39L RPL8 RPRD1A RPS29 RPS3A RPS6KA4 RPSA RPUSD3 RRAGB RRAGC RRM1 RRM2 RRP12 RSPH3 RSPO3 RSU1 RTP1 RUFY1 RUNX1T1 RYR3 SAFB2 SAMD11 SAMD3 SAMHD1 SASH1 SATB2 SAV1 SAYSD1 SC5D SCARA5 SCCPDH SCD SCG2 SCGB2A1 SCGB3A2 SCHIP1 SCML1 SCN8A SCOC SCP2 SCPEP1 SDC1 SDC2 SDHC SEC11C SEC23A SEC23B SEC23IP SEC61G SEL1L SEMA3A SEMA3D SEMA3E SEMA4A SEMA4F SEMA5A SEMA6A SENP2 SEPHS2 SERHL2 SERINC3 SERINC5 SERP1 SERPINB6 SERPINB8 SERPINB9 SESN3 SESTD1 SETD2 SETMAR SFMBT2 SFPQ SFRP2 SFTPD SGCD SGK1 SGMS1 SH2B2 SH3PXD2A SHANK2 SHISA3 SHOX SHROOM3 SIAH1 SIPA1L1 SIPA1L2 SIPA1L3 SIRPA SKA1 SLAIN2 SLC13A5 SLC16A1 SLC19A3 SLC22A23 SLC24A1 SLC25A16 SLC25A29 SLC25A44 SLC27A6 SLC2A1 SLC2A8 SLC30A1 SLC35A5 SLC35F2 SLC35F3 SLC35F6 SLC38A1 SLC38A2 SLC44A1 SLC44A5 SLC47A1 SLC4A7 SLC4A8 SLC52A3 SLC5A9 SLC6A15 SLC6A6 SLC7A11 SLC7A5 SLC8A1 SLC8A3 SLCO4C1 SLIT2 SLITRK4 SLITRK5 SLITRK6 SLX1B SMAD2 SMARCA1 SMARCA2 SMARCAD1 SMNDC1 SMOC2 SMOX SMPD1 SMPDL3A SNAPC3 SNCAIP SNRK SNRPC SNX13 SNX16 SNX19 SNX2 SNX4 SNX6 SNX9 SOCS4 SOCS6 SORBS2 SORL1 SOX2 SOX4 SOX5 SOX9 SPAG16 SPATA6 SPATS2L SPCS3 SPON1 SPP1 SPRED2 SPRY1 SPRY2 SPSB2 SPTB SPTBN1 SPTLC1 SPTLC2 SPTLC3 SPTY2D1 SRBD1 SRD5A3 SRSF6 SSBP1 SSBP2 SSTR1 SSU72 ST3GAL1 ST6GAL1 ST6GALNAC2 ST6GALNAC3 ST6GALNAC5 ST8SIA2 ST8SIA4 STAM STARD13 STARD4 STK3 STK31 STK32A STK32B STMN1 STMN2 STOM STT3B STX6 STXBP4 STXBP5 STXBP6 SUCLA2 SUCLG1 SUCLG2 SULF2 SULT1A4 SUSD2 SYT1 SYT14 SYT7 SYTL4 TAF4B TAF9B TATDN3 TAX1BP1 TBC1D2 TBC1D23 TBC1D8 TBCD TCEA1 TCEA3 TCEAL2 TCF12 TCF4 TCP11L1 TDRP TECPR2 TENM1 TFAP2C TFG TFPI TFPI2 TFRC TGFA TGFB2 TGFBR3 THAP3 THAP9 THBS2 THBS4 THOC2 THY1 TIGD4 TIMP3 TLE1 TLE4 TLN2 TLR3 TLR4 TMC7 TMCC1 TMED7 TMEFF2 TMEM131 TMEM132C TMEM132D TMEM135 TMEM150C TMEM154 TMEM158 TMEM160 TMEM164 TMEM181 TMEM182 TMEM183A TMEM185A TMEM200A TMEM38B TMEM41A TMEM41B TMEM42 TMEM51 TMEM64 TMEM87B TMPRSS2 TMSB4X TMTC1 TMTC3 TMX3 TMX4 TNFAIP3 TNFSF11 TNFSF4 TNFSF9 TNIK TNKS TNNT1 TNRC6C TNS1 TNS3 TOM1L1 TOMM7 TOP2A TOR1B TP53BP2 TP63 TPRG1 TPST1 TRA2B TRH TRIB1 TRIB2 TRIM24 TRIM33 TRIM38 TRIM52 TRIM71 TRIM9 TRIP11 TRIQK TRMT5 TRPC4 TRPC6 TRPM2 TRPS1 TSEN15 TSPAN12 TSPAN14 TSPYL5 TSSK3 TTC14 TTC5 TTC8 TTLL7 TUBB2A TUBB2B TUBB4A TULP2 TULP4 TUSC3 TWSG1 TXNL1 TXNRD1 U2AF1 UBASH3B UBE2E1 UBE2E2 UBE2Q2 UBE2V2 UBP1 UBTD1 UBXN2B UCHL5 UCK2 UFM1 UGCG UGP2 ULK2 ULK4 UMPS UNC13B UNC5CL UNC5D UNC93B1 UPP1 UQCRC2 UQCRFS1 UQCRH UROD USP18 USP25 USP32 USP44 USPL1 UST VAMP7 VANGL1 VASH2 VAV2 VCPKMT VIM VLDLR VOPP1 VPS54 VRK1 VSIG10 VSTM2A WAC WASF3 WASL WDHD1 WDR1 WDR20 WDR27 WDR37 WDR4 WDR41 WDR5 WDR7 WDR75 WDSUB1 WIPF3 WLS WNT7A WNT9A WWOX XAF1 XIAP XPC XPNPEP1 XPR1 XRN1 YIPF4 YIPF5 YPEL2 YTHDC1 YWHAZ YY1AP1 ZBED1 ZBED5 ZBTB8B ZC3H12A ZC3H12B ZC3HAV1 ZC4H2 ZDHHC14 ZFAND2A ZFAND3 ZFP14 ZFP28 ZFP30 ZFP62 ZFPM2 ZKSCAN2 ZMYM1 ZMYM3 ZMYM4 ZNF133 ZNF136 ZNF141 ZNF146 ZNF195 ZNF213 ZNF280C ZNF318 ZNF354A ZNF354B ZNF354C ZNF420 ZNF426 ZNF432 ZNF436 ZNF44 ZNF445 ZNF449 ZNF462 ZNF492 ZNF525 ZNF527 ZNF528 ZNF540 ZNF552 ZNF561 ZNF564 ZNF568 ZNF569 ZNF57 ZNF578 ZNF595 ZNF600 ZNF605 ZNF608 ZNF611 ZNF614 ZNF615 ZNF622 ZNF629 ZNF649 ZNF675 ZNF681 ZNF684 ZNF695 ZNF696 ZNF703 ZNF706 ZNF714 ZNF718 ZNF75D ZNF77 ZNF793 ZNF827 ZNF83 ZNF836 ZNF845 ZNF846 ZNF85 ZNF91 ZSWIM5 ZWINT

Column: 438_2022_1954_MOESM9_ESM.xlsx-GeneSets-Genes_affected_by_ONLY_NON-SARS-CoV-2_infection
Caption: Supplementary Table S5 (XLSX 6805 KB)
Genes (101): ABHD12B ACTRT1 ADSS2 ALKBH1 ALPG AP3B2 ARHGEF10 ARHGEF26 ART5 ATF7IP2 ATXN7L3B BPNT2 CACNA1B CDKL3 CERT1 COG2 CRLF3 CRPPA DAZL DDX53 DENND11 DET1 DPPA2 DPPA4 DSG1 EDN3 GAR1 GORASP2 GRID2 GRM4 GRM7 GSTA4 H2BC11 H3-5 HECW1 HPN IL9R KCND2 KCNS2 LDLRAP1 LHX2 LIN7A LONP2 LRATD2 MARVELD3 MED15 MEI4 MMAA MMUT MTMR8 MYO3A NADSYN1 NDUFAF7 NKAIN2 NOX5 NR2F1 OPN4 PGBD5 PIWIL4 PLAA PLAAT1 PLAAT4 PLP1 PTGR3 RAB37 RAB7A RASGEF1A RGSL1 RILPL1 RIT2 RPRM SLC25A43 SLC35D4 SLITRK2 SMYD3 SNRPN SOX21 SPHKAP TAFA1 TASP1 TENT5A TERF1 TMEM61 TOE1 TRAM1L1 TRIM60 TRNAU1AP TUT7 TYW1 WDR25 ZIC3 ZNF114 ZNF138 ZNF18 ZNF30 ZNF565 ZNF670 ZNF682 ZNF691 ZNF721 ZNF875

Column: 438_2022_1954_MOESM9_ESM.xlsx-GeneSets-Common_genes_SARS-CoV-2_other_viruses
Caption: Supplementary Table S5 (XLSX 6805 KB)
Genes (1163): AADAT AAK1 ABCA1 ABHD4 ABI1 ACAA1 ACAD9 ACO1 ACSL4 ACSL5 ACTA1 ACTR3 ACYP2 ADAM10 ADAM17 ADAMTS15 ADAMTS2 ADD2 ADM ADRA2B ADRA2C AEN AFG2A AGA AGFG1 AGL AGTPBP1 AGTR1 AHCTF1 AHI1 AICDA AIG1 AK2 AKAP1 AKAP10 AKAP12 AKAP7 AKIRIN2 ALCAM ALG13 ALPK2 AMOT AMPD3 AMZ2 ANG ANKRD10 ANKRD13A ANLN ANO4 ANP32E ANPEP ANTXR2 ANXA1 ANXA3 AP1S2 APC APOB APOBEC3F APOBEC3G APOOL APP AQP4 AQP7 ARB2A ARFGAP3 ARFGEF1 ARHGEF37 ARHGEF5 ARID1B ARL4A ARL4C ARL8B ARPC2 ARPC3 ARPC5 ARRB1 ARRDC3 ARRDC4 ARSD ARV1 ASRGL1 ATF7IP ATG10 ATG3 ATL2 ATOSA ATP10A ATP11B ATP11C ATP12A ATP1B1 ATP2C2 ATP8B1 ATXN1 ATXN3 AUTS2 AXIN2 AZIN1 BACE2 BACH1 BARD1 BASP1 BBX BCAR3 BCAT1 BCHE BCKDHB BCL11A BDNF BHLHE40 BMPR1A BNC2 BRCA1 BRD3 BTBD3 BTG3 BTN2A1 C1GALT1 C2CD4C CA2 CA8 CABLES1 CACHD1 CAD CADM1 CADPS2 CAMK1G CAMK2D CANT1 CAPG CAPN12 CAPN13 CASK CASP10 CASP6 CASP8 CBLB CBR4 CBX7 CCDC71L CCDC86 CCDC90B CCND2 CCNG1 CCNY CCPG1 CD47 CD81 CD83 CDC42SE2 CDC50B CDCA7 CDH10 CDH11 CDH2 CDH4 CDH6 CDH7 CDO1 CDR2 CDS1 CDV3 CELF4 CENPW CEP152 CEP63 CEP78 CEP97 CFL2 CFLAR CHAC2 CHMP3 CHODL CHP1 CHST2 CHST9 CHSY1 CHSY3 CIDEC CLDN10 CLINT1 CLIP1 CLK1 CLXN CMTM6 CMTM7 CNGA3 CNIH4 CNNM1 CNOT10 CNOT6 CNOT6L CNP CNST CNTNAP3 CNTNAP3B COL12A1 COL14A1 COL22A1 COL4A6 COQ2 COX6C COX7C COXFA4 CPEB1 CPM CPNE4 CPNE8 CPS1 CPSF6 CRIM1 CSMD3 CSNK1E CSTF2T CTDSP2 CTNNA1 CTNNB1 CTNND2 CTSF CTSO CUL1 CXADR CXXC4 CYB5A CYB5R1 CYBRD1 CYP1B1 CYP2E1 CYP2F1 DAAM1 DAB2 DAB2IP DAGLA DAP DAXX DCTD DDX18 DDX6 DENND1B DENND4A DENR DEPTOR DGCR2 DGCR6 DHCR24 DHCR7 DHX15 DIAPH2 DKK1 DKK2 DLGAP1 DLX2 DMD DNAJB5 DNAJC1 DNAJC11 DNAJC15 DNAJC19 DNAJC3 DNMT3B DNTT DPP10 DPYSL3 DSC1 DSCAM DSEL DUSP10 DUSP4 DUSP5 DYNC2H1 EDEM1 EDIL3 EDN1 EDNRB EEA1 EFEMP1 EFNA5 EFR3A EIF3E EIF3H EIF3K EIF4A3 EIF4EBP1 ELF2 ELL2 ELMOD3 EMC2 EMP1 ENOPH1 ENPEP ENPP1 ENSA ENTPD6 ENTREP1 ENTREP2 EOMES EPHA4 EPHA5 EPHA7 EPPK1 ERBB4 ERGIC1 ERVMER34-1 ESD ETS1 ETV6 F11R F2RL1 F3 FA2H FAAH2 FAM107A FAM174A FAM76B FANCL FAR1 FAR2 FARP1 FBL FBN2 FBXL7 FBXO15 FBXO28 FBXO33 FBXO7 FERMT2 FEZ2 FGF10 FGF12 FGF13 FH FHIT FIG4 FLRT2 FLVCR1 FLVCR2 FNBP1L FNDC3A FOSL2 FOXA1 FOXD1 FOXK1 FOXP1 FRAT2 FTH1 GABRB3 GADD45G GALC GALNT14 GALNT2 GALNT7 GAPVD1 GBE1 GBP1 GBP7 GCNT2 GDPD1 GFPT2 GGT5 GHITM GHR GJA1 GJA10 GJA5 GLI3 GLIS3 GNB4 GNPDA2 GOLGA4 GOLPH3L GOSR1 GPBP1 GPD1L GPD2 GPM6B GPRASP2 GPRASP3 GPRC5B GRB10 GRB14 GREM2 GRIA3 GSDMB GSTA3 GSTM3 GULP1 HCN1 HDAC2 HECTD1 HELB HELZ HENMT1 HERC6 HGSNAT HHIPL2 HIF3A HINT1 HIP1 HIVEP2 HK2 HLA-DQA1 HMGB1 HMGCS1 HMGXB4 HNMT HPDL HPGD HPS3 HS3ST1 HS6ST1 HSBP1L1 HUS1 HYAL4 HYCC1 ID2 ID4 IDH1 IDH2 IDS IFIT2 IFITM3 IFT172 IFT70A IGF2BP2 IGFBP3 IL15 IL1RAPL1 IL33 IL6 IL6ST IMMP2L INO80 INO80D INPP4B INPP5B INPP5D INSIG2 INVS IP6K2 IPO5 IPO8 IQGAP2 IRAK1BP1 IRAK3 IRF2BP2 IRF8 ITFG1 ITGA6 ITGAV ITM2C ITPKB JAK1 JARID2 JAZF1 KANSL1 KBTBD2 KBTBD6 KCNIP4 KCNJ2 KCNK1 KCNK5 KCNMA1 KCNT2 KCTD3 KCTD6 KCTD7 KDM1B KDM3A KDR KHDRBS3 KIF16B KIF21A KIF26B KIF5B KIF9 KIFC1 KIRREL3 KITLG KLF15 KLF4 KLF7 KLF8 KLHL14 KLHL4 KLRB1 KRTCAP3 KY KYNU LAIR1 LAPTM4A LAPTM4B LARP7 LARS2 LCLAT1 LCOR LEPROTL1 LGALS9B LGALSL LGMN LINGO2 LIPH LIX1L LMCD1 LMNB1 LNX1 LONRF1 LPAR1 LPIN1 LPIN2 LRCH1 LRIG3 LRP8 LRPPRC LRRCC1 LRRFIP2 LRRN1 LRRN3 LSAMP LTBP4 LUZP2 LYPLA1 MACC1 MAD2L1 MAF MAGI2 MAMDC2 MAML2 MAN1A1 MAN1C1 MAN2A1 MANEA MAOA MAP2 MAP3K4 MAP3K7 MAP4K3 MAPK6 MAPKAP1 MAPRE1 MAPRE2 MARS2 MATN2 MB21D2 MCEE MCL1 MED10 MEIS2 MERTK METTL8 METTL9 MFAP3L MFSD1 MGAT4C MLLT10 MMADHC MMP2 MMP24 MON2 MPHOSPH10 MPHOSPH8 MPV17L MREG MRPS11 MRPS30 MRPS7 MSH5 MSH6 MSL2 MSRA MT1H MTF1 MTMR2 MTMR3 MTR MTSS1 MUC3A MX1 MYADM MYC MYCT1 MYH15 MYO10 MYO1B MYO1D MYO1E MYO3B MYRIP NAA16 NAAA NAMPT NANOS1 NAP1L1 NAP1L3 NAT1 NAV3 NBAS NBEA NBR1 NCOA3 NCOA7 NCOR2 NDUFA7 NDUFAB1 NDUFV2 NEBL NECAB1 NEDD4L NEK6 NET1 NFE2L3 NFKB2 NFKBIA NFU1 NHS NIN NKAP NKX6-1 NMUR1 NNT NONO NOVA1 NPFFR2 NR2F2 NR4A2 NRBP2 NRP1 NSMAF NSUN4 NT5C3A NTF3 NTM NTN4 NTRK2 NUAK1 NUCLEOLIN NUDT12 NUDT4 NUMBL NUP155 NUP35 NUP50 NUP85 NUS1 NXT2 OFD1 OGDHL OGFRL1 OIP5 OPCML OSBPL5 OSTC OSTF1 OTUD1 OXR1 P2RY1 PABPC5 PADI2 PAIP1 PAIP2B PAK1 PAK1IP1 PALLD PALMD PAPPA PAPSS1 PARD3 PARP11 PARP16 PARP4 PAWR PBX1 PBX3 PCCB PCDH11Y PCDH15 PCDH17 PCDH19 PCDH7 PCDH9 PCGF5 PCSK5 PCSK9 PDCD6IP PDE4B PDE4D PDGFC PDHB PDK1 PDLIM1 PDP1 PDP2 PDPN PFKFB3 PFKM PFKP PGD PGM1 PGRMC1 PGRMC2 PHACTR1 PHAX PHF3 PHKA1 PHKA2 PHKB PHLPP2 PIK3AP1 PIK3R1 PINK1 PITPNC1 PKD2 PKHD1 PKIA PKP2 PLA2G4A PLAC8 PLCL1 PLCL2 PLCXD1 PLD1 PLEKHA7 PLOD2 PLS3 PLSCR1 PLSCR4 PLXDC2 PLXND1 PMM2 PNCK PNISR PNMA1 PNP PODXL POLD3 PON1 PPARGC1A PPARGC1B PPFIA1 PPM1B PPM1K PPP1R12C PPP1R15A PPP1R3B PPP1R9A PPP2R1A PPP2R2C PPP2R2D PPP3CA PPP6R3 PPTC7 PRCP PRDX4 PRDX6 PRIMA1 PRKAR2A PRKCB PRKX PRLR PRNP PROK2 PROM1 PROS1 PRPS2 PRRC2B PRRG1 PRTG PSD3 PSEN2 PSIP1 PSMA1 PSMA6 PSME4 PTAR1 PTBP2 PTGER4 PTGFRN PTPN13 PTPRD PTPRG PTPRT PTPRU PYGB PYGL QDPR RAB11FIP4 RAB15 RAB17 RAB20 RAB32 RAB3B RABEP1 RAI1 RAI14 RALBP1 RANBP6 RAP1GAP RAP1GDS1 RAP2A RAPGEF1 RAPGEF2 RAPGEF6 RASL11B RASSF9 RBFOX1 RBL1 RBM25 RBM8A RCBTB1 REEP1 REEP3 REPS2 REV1 RFTN2 RGMB RGS17 RGS2 RGS5 RHOBTB2 RHOU RIMKLB RIN2 RIPK2 RNASEH2B RND3 RNF144A RNF144B RNF187 RNF19A RNF213 RNF217 RNGTT ROR2 RORB RPL24 RPL39L RPL8 RPS29 RPS3A RPSA RRAGB RRAGC RRM1 RRM2 RSPH3 RSPO3 RSU1 RUFY1 SAMD11 SAMD3 SAMHD1 SASH1 SATB2 SAV1 SCARA5 SCCPDH SCD SCG2 SCGB3A2 SCHIP1 SCML1 SCN8A SCP2 SDC1 SDC2 SEC11C SEC23A SEC23B SEC23IP SEC61G SEL1L SEMA3A SEMA3D SEMA3E SEMA4F SEMA5A SEMA6A SENP2 SERINC3 SERINC5 SERP1 SERPINB6 SERPINB8 SERPINB9 SESN3 SESTD1 SETD2 SETMAR SFMBT2 SFPQ SFRP2 SGK1 SGMS1 SH3PXD2A SHANK2 SHISA3 SHROOM3 SIAH1 SIPA1L1 SIPA1L2 SIPA1L3 SIRPA SKA1 SLAIN2 SLC13A5 SLC16A1 SLC19A3 SLC22A23 SLC24A1 SLC25A16 SLC25A29 SLC27A6 SLC2A1 SLC2A8 SLC30A1 SLC35F3 SLC38A1 SLC38A2 SLC44A1 SLC44A5 SLC4A7 SLC52A3 SLC5A9 SLC6A6 SLC7A11 SLC8A1 SLC8A3 SLCO4C1 SLIT2 SLITRK5 SLITRK6 SMAD2 SMARCA1 SMARCA2 SMOC2 SMOX SMPDL3A SNAPC3 SNRK SNX13 SNX16 SNX19 SNX4 SNX6 SNX9 SOCS6 SORBS2 SORL1 SOX4 SOX9 SPATA6 SPATS2L SPCS3 SPRED2 SPRY2 SPTLC1 SPTLC3 SPTY2D1 SRD5A3 SRSF6 SSBP2 SSTR1 SSU72 ST3GAL1 ST6GALNAC2 ST6GALNAC5 ST8SIA2 ST8SIA4 STARD13 STARD4 STK3 STK31 STK32A STK32B STMN1 STMN2 STOM STT3B STX6 STXBP4 STXBP5 STXBP6 SUCLA2 SUCLG1 SUCLG2 SULF2 SYT1 SYT14 SYTL4 TAF4B TAF9B TAX1BP1 TBC1D23 TBC1D8 TCF4 TENM1 TFAP2C TFG TFPI TFPI2 TFRC TGFA TGFB2 TGFBR3 THAP3 THAP9 THBS2 TIGD4 TIMP3 TLE1 TLE4 TLN2 TLR3 TLR4 TMC7 TMCC1 TMED7 TMEFF2 TMEM135 TMEM154 TMEM158 TMEM181 TMEM182 TMEM183A TMEM38B TMEM41A TMEM41B TMEM42 TMEM51 TMEM64 TMEM87B TMTC1 TMTC3 TMX3 TMX4 TNFAIP3 TNFSF9 TNIK TNKS TNS1 TNS3 TOM1L1 TOMM7 TOP2A TOR1B TP53BP2 TPRG1 TPST1 TRA2B TRIB1 TRIB2 TRIM24 TRIM33 TRIM38 TRIM71 TRIM9 TRIP11 TRIQK TRMT5 TRPC4 TRPM2 TRPS1 TSEN15 TSPAN12 TSPAN14 TSSK3 TTC14 TUBB2A TULP2 TULP4 TUSC3 TWSG1 TXNL1 TXNRD1 U2AF1 UBE2E1 UBP1 UBXN2B UCHL5 UCK2 UGCG ULK4 UMPS UNC13B UPP1 UQCRC2 UQCRFS1 UQCRH UROD USP18 USP25 USP32 USP44 USPL1 UST VANGL1 VASH2 VAV2 VIM VLDLR VPS54 VRK1 VSTM2A WAC WASL WDHD1 WDR1 WDR27 WDR37 WDR41 WDR5 WDR7 WDR75 WDSUB1 WLS WWOX XAF1 XIAP XPNPEP1 XPR1 XRN1 YIPF5 YWHAZ YY1AP1 ZC3H12A ZC3HAV1 ZC4H2 ZFAND2A ZFAND3 ZFP14 ZFP28 ZFP62 ZFPM2 ZMYM1 ZMYM3 ZMYM4 ZNF133 ZNF195 ZNF280C ZNF318 ZNF354A ZNF420 ZNF426 ZNF432 ZNF436 ZNF44 ZNF445 ZNF527 ZNF561 ZNF569 ZNF578 ZNF595 ZNF600 ZNF608 ZNF611 ZNF615 ZNF622 ZNF629 ZNF684 ZNF706 ZNF827 ZNF845 ZNF846 ZNF91

Column: 438_2022_1954_MOESM9_ESM.xlsx-GeneSets-Genes_affected_by_SARS-CoV-2_infection_only
Caption: Supplementary Table S5 (XLSX 6805 KB)
Genes (533): A2ML1 A4GALT AARS2 ABCB8 ACHE ACP6 ACTL6A ADA ADAMTS14 ADAMTS17 ADAMTS3 ADAT2 ADGRA3 ADGRG7 ADGRL2 AFF2 AFF3 AGPAT4 AIRE AK4 AKR1A1 AKR1D1 ALDH1L1 ALDH3B2 ALPL AMIGO2 ANK2 ANKRD28 ANKRD36C ANKRD46 ANKRD9 ANKS1B ANO1 AP1S1 APBB1IP API5 APOBEC3H ARX ASAH2 ASB8 ASH1L ATG9B ATP10B AVL9 BAX BCL11B BCL7C BHLHE22 BICD1 BMP2K BMP5 BMPER BNC1 BOC BRWD3 BTLA BUB1 BUD13 BZW1 C2CD4B C5AR1 CA4 CAAP1 CAB39 CACNA2D2 CACNA2D3 CALN1 CARD14 CARHSP1 CBX3 CCDC91 CCS CCSAP CCZ1B CD1D CD200 CD320 CD48 CD70 CD72 CDA CDAN1 CDH16 CDH18 CDH26 CDK20 CDK5R1 CDK8 CDKAL1 CENPC CENPE CENPO CERS4 CGNL1 CHD1 CHFR CHRNA10 CHST12 CILP CIMAP3 CITED2 CITED4 CKS1B CLEC4D CLEC6A CMKLR1 CNBP CNR1 CNTN4 COBL COL28A1 COL4A2 COL5A2 COLGALT1 COPG1 COX10 CPEB2 CPED1 CR1 CR1L CRIPTO CRISPLD1 CSF2RA CSF3R CST1 CST2 CTAGE6 CTH CTSV CXCL14 CYP11A1 CYP2S1 CYYR1 DAD1 DAPK1 DCK DCPH1 DEK DENND2A DHRS2 DHRS4 DHX34 DISP1 DLL3 DMAP1 DMRTA1 DNAH14 DNAL1 DNASE2 DOCK2 DOK5 DOK6 DPH6 DUSP19 DUSP23 EEF2KMT EFCAB14 EFCAB7 EFHD2 EID3 ELMO1 EML6 ENDOV ERV3-1 ETV5 EXOSC6 EZR F13A1 FAM110A FAM124A FAM151A FAM169A FAM174B FAM20A FAM3B FAM3C FBN3 FBXO31 FCAR FN1 FN3K FOLR1 FREM1 FSIP2 FSTL5 GABBR2 GABRE GAL GALK1 GALNT3 GAS1 GGT1 GIMAP8 GOLGA5 GOLM1 GOT2 GP6 GPR135 GPR160 GPR68 GPR83 GRIK1 GRIP1 GRM2 GRPR GSTA2 GTPBP8 GYPC GZMA HAS2 HECTD2 HEMK2 HEY2 HHLA2 HMGN5 HNF4G HPCAL1 HS3ST3A1 HSD17B6 HSF2 HTR7 HYOU1 IAH1 IFT81 IGFBP7 IGFL2 IGSF11 IL34 IL36G INCENP ING3 IRX1 ISM1 ITGB5 ITLN1 ITLN2 JADE1 KAZN KBTBD7 KCNAB1 KCNH2 KCNK12 KCNK3 KDM4E KIF20B KLF13 KLHDC4 KLKB1 KPNA2 LBX1 LCORL LGALS12 LILRA5 LIN54 LIN7C LPCAT3 LPCAT4 LRRC23 LRRC37A3 LRRK1 LRRTM4 LSMEM1 LY6D LYZ MAFB MALT1 MAML3 MAN2B2 MAP7 MAPK10 MATN1 MBD2 MBNL1 MEIS1 MEX3C MFAP5 MGAT1 MKRN1 MLN MMACHC MMD MME MN1 MOK MRPL18 MRPL20 MRS2 MSTO1 MTHFD1L MTRR MXRA5 MYOM1 MYSM1 NAGK NAT2 NBPF11 NBPF12 NBPF20 NBPF9 NCBP2 NCKAP1 NCOA1 NDUFV1 NENF NETO2 NIT2 NLRP2 NOCT NOL11 NOL6 NOX4 NPAS2 NPIPB3 NPY NT5C2 NT5E NUDT15 NUF2 NXPH2 OLFML3 OMA1 PARVG PBK PBX4 PCDH20 PCP4 PDE10A PDE5A PDE9A PDLIM5 PELI1 PEMT PENK PEX1 PKDCC PLA2G12A PLPP1 PLXNA1 PLXNA2 PNLDC1 POLDIP3 POU3F1 PPP2R3B PRDX1 PRG4 PRKAB2 PRKCQ PRMT3 PRODH PRR16 PRUNE2 PSEN1 PSG9 PSMC4 PSMD12 PTCHD1 RAB18 RAB2A RAB38 RAB42 RAF1 RALYL RARRES2 RCBTB2 RHBDF1 RIMS2 RIOK2 RMDN2 RNASE1 RNF125 RNF24 RPAP3 RPIA RPL22L1 RPRD1A RPS6KA4 RPUSD3 RRP12 RTP1 RUNX1T1 RYR3 SAFB2 SAYSD1 SC5D SCGB2A1 SCOC SCPEP1 SDHC SEMA4A SEPHS2 SERHL2 SFTPD SGCD SH2B2 SHOX SLC25A44 SLC35A5 SLC35F2 SLC35F6 SLC47A1 SLC4A8 SLC6A15 SLC7A5 SLITRK4 SLX1B SMARCAD1 SMNDC1 SMPD1 SNCAIP SNRPC SNX2 SOCS4 SOX2 SOX5 SPAG16 SPON1 SPP1 SPRY1 SPSB2 SPTB SPTBN1 SPTLC2 SRBD1 SSBP1 ST6GAL1 ST6GALNAC3 STAM SULT1A4 SUSD2 SYT7 TATDN3 TBC1D2 TBCD TCEA1 TCEA3 TCEAL2 TCF12 TCP11L1 TDRP TECPR2 THBS4 THOC2 THY1 TMEM131 TMEM132C TMEM132D TMEM150C TMEM160 TMEM164 TMEM185A TMEM200A TMPRSS2 TMSB4X TNFSF11 TNFSF4 TNNT1 TNRC6C TP63 TRH TRIM52 TRPC6 TSPYL5 TTC5 TTC8 TTLL7 TUBB2B TUBB4A UBASH3B UBE2E2 UBE2Q2 UBE2V2 UBTD1 UFM1 UGP2 ULK2 UNC5CL UNC5D UNC93B1 VAMP7 VCPKMT VOPP1 VSIG10 WASF3 WDR20 WDR4 WIPF3 WNT7A WNT9A XPC YIPF4 YPEL2 YTHDC1 ZBED1 ZBED5 ZBTB8B ZC3H12B ZDHHC14 ZFP30 ZKSCAN2 ZNF136 ZNF141 ZNF146 ZNF213 ZNF354B ZNF354C ZNF449 ZNF462 ZNF492 ZNF525 ZNF528 ZNF540 ZNF552 ZNF564 ZNF568 ZNF57 ZNF605 ZNF614 ZNF649 ZNF675 ZNF681 ZNF695 ZNF696 ZNF703 ZNF714 ZNF718 ZNF75D ZNF77 ZNF793 ZNF83 ZNF836 ZNF85 ZSWIM5 ZWINT
